Source: Rummagene, which extracts columns of genes from supplementary tables. Genes are given as human symbols even where the study used another organism, and not in the table's order.

Genes (20): NOS2 CD163 PTPRC CD3E CD19 CD3D IRF5 TGFB1 ITGAM CCR8 STAT5B FOXP3 CD68 CD2 CD27 MRC1 CD79A CD8B CD8A PTGS2
Column: fgene-12-757169.nxml--Marker_genes
Caption: B cell, TAM, M1 macrophage, M2 macrophage, and Treg cell marker genes in GEPIA (**Table 4**)  Correlation analysis between RAB11FIP1 and TIICs marker genes in GEPIACD8ACD8BCD45CD3DCD3ECD2CD19CD79ACD27CD68CD11BNOS2IRF5PTGS2CD163CD206FOXP3CCR8TGFB1STAT5B

Paper: PMC8576257
